Paper: PMC4422559
Gene lists read by software from the paper's tables and supplementary files (Rummagene). Names were converted to human gene symbols, whatever the organism studied; row order is not kept.

Column: msb0011-0802-sd14.xls-target_genes-Unnamed_4
Caption: (Hofman-Bang, 1999) and targets of the retrograde response pathway (Magasanik & Kaiser, 2002) (Supplementary **Table S8**)
Genes (5): FBXW7 PER1 NR1I3 RO60 NEDD4L
